Paper: PMC6686891
Gene lists read by software from the paper's tables and supplementary files (Rummagene). Names were converted to human gene symbols, whatever the organism studied; row order is not kept.

Column: v1.xml-Table_1-Gene_ID
Genes (64): ISG15, CTDP1, NUP54, PIAS1, DNA2, LDLR, ATF7, EIF3D, RPS9, AEN, SIVA1, E2F1, CCR5, DYNLT1, PSMC2, UNG, GPT, HYAL2, MYC, POLR2D, KIRREL1, CUL5, TRIM56, HSPA1A, AGO1, MED29, CDHR3, TRIM23, BPHL, PSMD2, CARM1, IRF3, RPS23, POLA1, THOC7, IDE, SSRP1, OAS3, PSMA6, RHOA, CHMP7, TLN1, IFIH1, CBL, MAP3K1, ISG20L2, KAT2B, SF3B3, CDK7, GDPD3, RPL5, VAPB, TARDBP, CALCOCO2, MSH6, HS3ST5, SMARCC2, TRIM27, HDAC3, SRC, TRIM22, P4HB, RCC1, DERL1

Column: v1.xml-Table_1-Gene_Name
Genes (62): DERL1, OAS3, UNG, POLA1, LDLR, THOC7, IDE, VAPB, TRIM23, SSRP1, DYNLT1, CUL5, TLN1, ATF7, RPL5, POLR2D, ISG15, PIAS1, TRIM27, TRIM56, HYAL2, PSMC3, CDHR3, IFIH1, ISG20L2, HS3ST5, CTDP1, TRIM22, SMARCC2, RPS23, SF3B3, GDPD3, P4HB, HDAC3, EIF3D, PSMA6, TARDBP, CBL, SIVA1, CARM1, NUP54, AGO1, RPS9, DNA2, MSH6, MYC, PSMC2, HSPA1A, E2F1, RCC1, SRC, GPT, RHOA, PSMD2, CHMP7, BPHL, MAP3K1, MED29, IRF3, CALCOCO2, KAT2B, CDK7
